Source: Rummagene, which extracts columns of genes from supplementary tables. Genes are given as human symbols even where the study used another organism, and not in the table's order.

Genes (31): BMP2 IL18 CXCL12 TIMP2 ST14 BMP6 IGF1 FGF1 IGF2 IL6 HGF TNFSF11 VEGFA MMP9 ADAM8 CSF1 ANGPT2 MMP2 CCL5 TIMP3 BDNF ADAMTS9 FGF2 MMP14 INHBB CCN2 ADAM17 PLAT MMP1 APC PLAU
Column: pharmaceutics-14-01400.nxml--Factor
Caption: the 1364 validated targets with cartilage and synovia-dependent molecular regulators of OA progression [30] (**Table 2**)  Soluble factors involved in the OA pathological state and the genetic weight of targeting the first-quartile EV-miRNAs. Cell type release for each factor is indicated with “X”CYTO/ CHEMOKINESTNFαIL1βCXCL12IL1αIL6CSF1CCL5IL18TNFSF11GROWTH FACTORSTGFβ1FGF1IGF2ANGPT2VEGFATGFβ2CTGFIGF1HGFBDNFBMP2FGF2INHBBBMP6PROTEASES & OTHERSMMP2MMP14TIMP3APCMMP1PLATPLAUADAM17TIMP2ADAM8ADAMTS9ST14MMP9

Paper: PMC9321932
